Gene lists read by software from the paper's tables and supplementary files (Rummagene). Names were converted to human gene symbols, whatever the organism studied; row order is not kept.

Genes (17): AQP7 CA9 CD274 CD40 CHKA CPT1B FDX1 HNF1B HPD HTT IL10 IL37 MMP11 MYC OGT PDPK1 SIRT5
Column: 12864_2025_12276_MOESM2_ESM.docx-1-Upstream_Regulator

Genes (7): CD274 CHKA IL37 MYC OGT RPTOR SIRT5
Column: 12864_2025_12276_MOESM2_ESM.docx-3-Upstream_Regulator

Paper: PMC12771944
